Paper: PMC7417788 (part 3 of 7)
Source: Rummagene, which extracts columns of genes from supplementary tables. Genes are given as human symbols even where the study used another organism, and not in the table's order.

Column: 13238_2020_762_MOESM2_ESM.xls-Supplementary_Table_6C-Unnamed_1
Caption: Supplementary material 2 (XLS 3266 kb)
Genes (870): MYDGF, FOXN2, VSIR, KTN1, PHF14, HSP90AA1, SLC25A39, PTPN2, IPCEF1, OTUB1, ISCU, EMD, HLA-DQA2, MFNG, AGO3, DDT, ERP29, NIPBL, CLU, SERPINB9, S100A4, TRIP11, RGS10, PHF20L1, LIME1, SOCS3, TBCB, TMUB1, POGZ, ARID4B, PRR14, MRPL21, RELCH, PFDN1, DEMA1, ANKRD44, SENP7, DYNC1H1, TIMP1, PRRC2C, CHD3, NR2F6, RETREG1, DOK2, OPTN, PIK3R1, NLRC3, TERF2IP, IBTK, ARRB2, PPIB, LNPEP, MRPL14, RBM25, SATB1, WNK1, TMEM179B, RLF, P4HB, CELF1, ERGIC3, RIF1, MAML2, PI16, DEFA3, S100A11, CTCF, CTSA, TAF15, EIF3D, ANKRD36C, TMC6, HLA-G, COXFA4, TLE4, FNBP4, S100A8, GSPT1, TNFRSF18, ITGB7, RTN4, ZFAND4, ERBIN, NUDT2, MON2, AAK1, PPM1B, PTPRCAP, PCBP2, DGCR6L, CHCHD5, ACAP2, CD74, VPS13A, IKZF1, LYZ, IFI16, RANBP2, HSF1, COX5B, CSRP1, RBM39, SMIM10L1, UBE2I, GTF3C6, LGALS1, NSF, DALRD3, TIA1, TTC14, ARHGEF9, UBE2L6, GUK1, DNAJB14, C11orf98, PPP2R5E, CUL5, CDC40, CPNE3, HSPH1, BEST1, PSMG2, CCNT1, HERPUD1, C1QBP, PSMB8, BSG, AQR, RCAN3, FRYL, ZNF101, WASHC4, JPT1, BCL2L1, ATP5F1C, NR3C1, DHX36, PTPRC, NIN, CYBC1, AKT3, KRT10, UFC1, LARS1, IGFBP3, HLA-DPA1, NCBP2AS2, RHOF, AKAP9, C21orf91, TMEM165, SRSF11, IFITM3, IL10RA, TSPO, CD70, LGALS3, SF3A2, PDE7A, CASP1, MEF2A, RBCK1, NAP1L1, PPP4R3A, SEC11C, AUTS2, GPR174, MDFIC, CASP4, TKT, MRPL9, MBNL1, GSTM4, TRIM56, TRABD, TC2N, FBXL8, TNIK, CHORDC1, ARGLU1, DNPH1, BIN1, MTPN, CD3G, SPG11, ALDOA, CHD6, PARK7, KLF6, PLAC8, HMGA1, ADRM1, FAM13A, UPP1, TGFBR2, VDAC2, KMT5B, SF3B4, SPEN, UFD1, PSMB1, CD96, TAF7, BAZ2B, MED25, UVRAG, PRR13, RNH1, CLEC2D, CISH, ADD3, ATP6V0C, NAA10, ISG20, NDUFB4, ARID1B, LTN1, SLC16A7, CD40LG, GCC2, SAP30BP, ARID2, SELENOH, SHPRH, SOD1, RAN, UTY, STT3B, ATAD1, TNFRSF4, PNISR, PIAS1, DPYD, SET, LRPAP1, DUSP2, RHOG, PHYKPL, GLG1, RSRP1, HAX1, CALHM6, USP9Y, LBH, MGST3, WAPL, PASK, TMEM219, CCR7, SLC75A1, HSD17B12, ADSL, PAN3, PCF11, NDUFA13, TXN, DYRK2, RNASEK, KHDRBS1, JAK1, KHDC4, HLA-DRB5, PPP1R15A, DCTN2, CD164, TRAPPC6B, SBF2, SNU13, NDFIP1, PIM2, GPR15, BAG6, RIPOR2, NUP43, DOCK10, CDK17, WASHC1, CD99, ZYX, HIF1A, NUP58, NDUFB10, URM1, HNRNPD, GPX4, MPC1, HNRNPAB, RBL2, GTF3A, FIS1, FUT7, ARHGAP30, STAG2, PUM2, TAGLN2, MAPKAPK3, GOLGA4, TMEM131L, CDKN2D, GSDMD, COX8A, S100A10, TNRC6C, SLFN5, YY1, R3HDM2, HLA-DPB1, SLC4A7, UCP2, DBNDD1, PRKCA, LDOC1, FDFT1, NOG, ARHGDIA, CORO1B, EWSR1, SHKBP1, KMT2A, SELENOM, MAN2B1, PCMTD1, PAXBP1, C1orf162, ZNHIT1, PSMF1, AATF, ETS1, STK17A, UTS2, IGBP1, ZC3H11A, ACTR2, SHISA5, PIM1, LMF2, ZMAT1, SLC12A6, BAZ1B, BCL9L, PRDX6, ALKBH7, ARL6IP4, N4BP2L2, PSME2, IL17RA, MYBL1, ARMH1, PAQR8, TUBA1C, MED15, PHF3, TALDO1, APH1A, MAP3K4, SNRPC, CHD9, ABHD14B, EIF3H, MT1E, XRN1, LUC7L3, NBPF14, MAP4K1, ANXA2, RICTOR, DRC8, LENG8, DBI, S100A9, HMOX2, KDM2A, SECISBP2, BRD2, PIM3, TMEM106B, NSD1, COMMD4, MRPL54, CCDC107, SCAND1, GNPTG, HLA-DRB1, SLC3A2, NDUFAB1, GLUL, ZMYM2, UBE2J2, GPR171, PDE3B, MDM4, GSTM1, CELF2, ICE1, MRPS12, RBM26, ANKRD17, WBP2, CHMP2A, SENP6, PPA1, PLAAT4, RNMT, TUBA1A, KRIT1, RNPC3, EDF1, RGS19, STIM2, TIMM10, ERGIC2, KPNB1, DICER1, HCFC1R1, ZXDC, UTP23, MAL, PLSCR3, PDS5A, BBLN, LIMS1, DUSP1, SORBS3, PNRC1, NFAT5, LCLAT1, TEX264, SAP18, PLCB1, PSMC1, SUZ12, SNAP47, HLA-DQB1, APEX1, MYCBP2, CBL, ATP5F1D, OVCA2, KAT6A, EDEM3, CNOT6L, POLR3GL, CDC37, PSMC5, ZRANB2, CHCHD2, TNFRSF14, CCNH, PSMB9, MALT1, PPP4R3B, SIGIRR, PSME1, MTR, RNF7, LPIN2, FNTA, INO80E, SRRM1, PUS7L, HBB, ARIH1, C19orf53, CCDC88C, MRPL37, NUP153, GADD45GIP1, SETD5, UBE2V1, FIBP, TBCA, MAP3K1, BPTF, NUCKS1, CAPG, DPP7, LAPTM4A, EMC4, ANKH, MYLIP, OGA, UBL7, CDK13, SIVA1, RHBDD2, PTPN4, ARID1A, DENND2D, TRIM44, SNRPN, SMDT1, CEP350, NME3, SLC39A10, NDUFS8, NFKBIA, RUNX1, MLST8, REEP5, UHMK1, CYB5R3, TPI1, PFKL, RASGRP1, TYROBP, GNG5, B4GALT1, RASA2, CNST, IL6ST, EPC1, PCBP1, ABLIM1, WHAMM, JUN, CRIP2, NDUFV2, CRIP1, GPATCH8, RBM48, TNKS2, REV3L, SUPT4H1, DDOST, SMG1, MAF1, RILPL2, ZBTB7A, ABO, SHOC2, ACTN1, ICAM3, CCNL1, RNF187, PCED1B, PSMB10, ITGA6, LAIR2, MRPL11, SMARCC1, MVP, REL, GPI, CBLB, KDM5A, STX17, SON, EPM2AIP1, AFF4, THAP7, ESCO1, SEC63, PHB2, NEMF, ZSCAN18, HBA1, RELA, TGOLN2, COPE, ELF1, JMJD1C, PKM, PRKACB, NR1D2, YME1L1, KIF9, COMTD1, SYNCRIP, GMCL1, DDIT4, COX5A, SRSF1, DCAF8, SF3B1, EIF4H, USP33, G3BP1, PSMB6, TSTD1, INTS11, UBE3A, MRPL42, SMCHD1, KLF2, FMNL1, RIC1, PTP4A2, CHD2, CXCR4, PAPOLG, RAP1B, UQCRC1, NKTR, THUMPD1, FBXW7, IQGAP2, HBA2, SPG7, PCSK7, TSHZ2, DDX24, ITSN2, AQP3, RESF1, PRDM2, ARFGEF1, PIN1, KDM5D, PRPF38B, RARA, SELPLG, JAKMIP1, RAP2B, EPB41, WAS, ITGB1BP1, YTHDC1, GSTK1, TNFAIP3, CAPN1, STK38, NME2, PPP2R5C, HIGD1A, LSM7, NSA2, HNRNPR, HIGD2A, NRIP1, CCDC85B, PLP2, OXA1L, SDF4, CLPP, DDX3Y, RABAC1, NDUFA12, SEC61B, STAT3, KLF12, BRAF, EML4, FOSB, PURA, CHMP1B, CEBPD, SSH2, XPO1, STK4, TMEM160, SINHCAF, THOC2, CD5, ROCK1, STK17B, DENND4C, UBN1, ATP2B1, HMGB2, FOXP1, NPDC1, UBXN1, ODF2L, DLG1, ZBTB11, CAMK1D, TMEM154, MDH2, YTHDC2, ABT1, BACH2, UPF2, MARCKSL1, DIP2A, SEPTIN7, USP15, ARF1, ATRAID, DYNLRB1, LDHA, KPNA4, TGS1, SRP54, TPGS1, TRMT13, U2AF1L4, NUAK2, ALOX5AP, SLC60A2, CR1, SSR2, AUP1, CLIC1, NBPF10, NDUFS7, MYO1G, CMPK1, ZNF426, NOL7, TWF2, ARAP2, CST7, NFATC2IP, TMEM41B, CREBZF, ATP5PD, PHPT1, SETX, SYNGR2, NDUFC2, MRPL43, RCC1, SSR4, PSMD8, COX6A1, PWWP2A, MAP3K2, TUFM, PRKD3, LOC102724023, FTSJ1, TTC3, PTPRM, FOS, TCIRG1, CREB1, UBXN4, CAMK4, MT1G, GLRX, SRRM2, MRPL41, EIF3G, NUCB1, WDR83OS, PAXX, TRA2A, ATRX, LY6E, HELB, VPS28, ZFP36, OST4, TSC22D4, KRAS, PEX39, PLCL1, CSNK2B, TRAPPC1, CREBRF, ITGA4, NHERF1, GATA3, A1BG, WSB1, SCAF11, MAPRE2, FUS, UTRN, KXD1, PRDM1, IL6R, BIN2, FLNA, H1-4, SELENOW, FAM107B, DNAJC15, DYNLT1, CFAP97, MEA1, ATP6V0B, MT1F, PPP1CB, AK5, SLC38A2, NBEAL1, VCF1, LRRC58, TCF25, CAPN7, SF3A1, NT5E, MACF1, INTS6, MPST, ATM, ARPC5, ZC3HAV1, PRDX1, NFATC2, UFL1, NDUFA6, IMPDH1, EMC6, TNIP1, MRPL57, CCDC14, OGT, ARF6, ZNF292, TRADD, ZNF10, RALY, SFPQ, GABARAP, RORA, GAPDH, CSTB, SLAMF1, PPM1K, FAM174C, RALGAPA1, COQ7, NAA60, NDUFB9, SDHD, KMT2C, SESN1, ARF5, PPP1R2, CRY1, ZBTB20, TNFSF8, BCLAF1, OFD1, NFKBIZ, ZNF493, SPSB3, ASH1L, FLT3LG, CCR10, SOCS1, INPP4A, ACCS, TTC19, PTGER2, HNRNPH1, EBP, SMIM12, PRELID1, KDELR1, TRNT1, TNRC6B, KANSL1, CHD1, HNRNPU, POLD4, HNRNPL, RBM8A, PSIP1, AURKAIP1, TASOR, DYNLT2, RNF167, PDCD5, NDUFC1, BAIAP3, SELENOK, CNOT4, DDX17, UBXN11, NBPF19, BCL11B, ZNF581, MRPS34, EFR3A, RC3H1, MRPL34, RBMX

Column: 13238_2020_762_MOESM2_ESM.xls-Supplementary_Table_6D-Unnamed_1
Caption: Supplementary material 2 (XLS 3266 kb)
Genes (224): LGALS3, RGS10, COTL1, GCC2, TTC14, SCAND1, COX8A, SELL, MRPL54, ARPC1B, ARHGDIA, TCF7, TRADD, SUB1, UFD1, PSMB10, SEC61B, PCED1B, BSG, CTSC, ACTN1, ZFP36, BIN2, ADRM1, TNFRSF18, RNF7, EHD1, PIM3, HLA-DPB1, MYLIP, CD74, P4HB, N4BP2L2, RNPEPL1, HLA-DQA2, ZNHIT1, MTR, DDX17, LMNA, COX5A, ISG20, ASH1L, LIME1, PLSCR3, GSTK1, GLRX, ALDOA, CASP4, DNAJB14, PSMC5, BUD31, PPIB, TNKS2, TMEM106B, SATB1, PLP2, RETREG1, MBNL1, DDIT4, S100A9, RSRP1, ATM, S100A4, CD70, MRPL37, NDUFA12, NFKBIZ, SESN3, CARD16, ETS1, UBXN1, PSME2, EIF3E, RBM39, LGALS1, RBCK1, NAP1L1, ATP6V0C, SEPTIN9, COX6A1, ZRANB2, S100A10, PSMB9, RIPOR2, CRIP1, PIK3R1, MYL6, TWF2, EIF4A2, CISH, UBE2D2, MAP4K1, OPTN, DOK2, WDR83OS, GPR15, CCR7, HLA-DRA, HLA-DRB1, DEFA3, HLA-DMA, CD99, HIGD2A, ITM2B, SPINT2, CST7, BBLN, IL6ST, CD40LG, KXD1, C19orf53, PPP1CA, TSPO, PTPRC, C12orf75, MT1E, RNASEK, CHCHD2, WAS, SNX17, RWDD1, PLAC8, EIF3I, NKTR, PPA1, IL2RG, SRSF11, DGCR6L, NCF4, FOXP1, NDUFB9, SHISA5, MRPL41, GTF3C6, SMDT1, BRK1, CHCHD5, TGFBR2, GMFG, TRABD, ARPC3, NAA10, LOC102724023, EDEM3, SH3BGRL3, TMEM219, CSTB, JUN, A1BG, CXCR3, CCNH, S100A11, GBP5, CELF2, PSMD8, RASA2, NOG, ZNF292, TRAPPC1, DUSP4, CASP1, ECH1, PSMB8, UCP2, JPT1, SRA1, ZYX, PCBP2, FLT3LG, SEC11C, CORO1B, TTC3, SMCHD1, GLIPR2, TXN, TNFRSF4, FCMR, TPI1, RALY, COXFA4, PBXIP1, MYO1G, HLA-DRB5, HLA-DPA1, ANXA2, RAC2, PRDX1, PTPRCAP, SELPLG, LAIR2, HERPUD1, HLA-DQB1, DBI, CHD2, LSP1, CTSA, FAS, PI16, GUK1, EZR, STK4, CD101, NR3C1, OGDH, FLNA, SOD1, JTB, TAGLN2, CD48, LY6E, COMTD1, GAPDH, MAN2B1, NPDC1, TLE4, TAP1, IL7R, VAMP5, S100A6, CLIC1, PNRC1, PSME1, DUSP1, PCBP1

Column: 13238_2020_762_MOESM2_ESM.xls-Supplementary_Table_6E-Unnamed_1
Caption: Supplementary material 2 (XLS 3266 kb)
Genes (67): MSC, RSRP1, CLEC2D, GZMB, NKTR, PPP1R15A, HLA-DQB1, YIPF4, GNLY, PCBP1, UTS2, CD3G, HLA-DQA1, TTC14, SEPTIN7, SF3B4, SELL, PCBP2, ZFP36, CCL4, RBM39, GPR55, HLA-DPA1, WAS, CD48, LENG8, ARPC5, MT2A, HLA-DPB1, C1orf162, KLF2, HLA-DQA2, MED15, HLA-DRB5, JUN, SMDT1, KLF6, ITM2C, ZFP36L2, DUSP1, GSTM2, MT1E, DUSP2, KIR3DL1, CCL3, ITM2A, MT1X, ARRB2, HERPUD1, CXCR4, HLA-DRB1, CCNH, VIM, GLRX, CD55, SEC61G, KLRD1, LAIR2, LUC7L3, SRSF11, CD74, MT1G, MYOM2, UCP2, DDIT4, CD164, PLAC8

Column: 13238_2020_762_MOESM2_ESM.xls-Supplementary_Table_7A-Unnamed_1
Caption: Supplementary material 2 (XLS 3266 kb)
Genes (914): STT3B, GPSM3, PHF3, PPP1CA, SBF2, GSTM1, SP140, SELPLG, SDF4, FCRL6, CAPN7, CRTAM, C11orf21, NIN, REEP5, ISG20, CASP1, PRMT2, HCLS1, GMFG, RGS19, TGFBR3, TUT4, PDE3B, CREBRF, ITGB1BP1, FAM174C, CEP350, LAG3, PRF1, WDR83OS, ANKRD17, SUZ12, THOC7, H3-3B, DYRK2, GZMH, PTPRCAP, RALGPS2, NIBAN1, VSIR, SLC16A10, SERPINB9, BTLA, ZFP14, PCSK5, MTA3, DHRS7, DBI, TRIM56, ATP8A1, PLP2, NAPEPLD, ANKRD36C, NDFIP1, PBXIP1, N4BP2L2, FCER1G, VPS4B, DHRS3, CD74, ZNF524, GPBP1, ERCC6L2, GTF3A, PAXBP1, MDM4, TSPO, TPI1, NDUFAB1, AKAP17A, USP34, PHF20L1, LSP1, COMMD4, PRCD, DRC8, LNPEP, IBTK, CUTA, ANKRD11, ATP5PD, IKZF1, PRPF38B, MDH2, ANKRD26, AEBP2, NIPBL, PRDX1, TMEM106B, PRDM1, HAX1, OPTN, SCML4, ZMAT1, ZBTB44, NAP1L1, RALGAPA1, PDS5A, NCR3, SRP14, KRAS, FLNA, DEFA3, XCL1, DICER1, ZBED8L, CAPN1, TCF7, CYB561, SIT1, ABT1, RASA2, MZT2B, TRABD2A, CA5B, RETREG1, TRADD, UQCRC1, RIF1, ZFP36, CD3G, RNMT, CUX1, BPTF, ZRANB2, CLPP, UBE2L6, AKTIP, PRRC2B, BIN1, CD247, PSMC1, PSMB10, ZNF652, METTL5, AATF, ANKHD1, DDIT4, SMCHD1, ADGRE5, SOX4, NRCAM, PEBP1, KMT2A, ZYG11B, PRAG1, GRHPR, EWSR1, UBL7, ENO1, SIVA1, MRPS12, HOPX, TCIRG1, ARF6, FXYD5, MRPL42, AQP3, PCED1B, FNBP4, PCBP1, NUDT4, HIF1A, APOBEC3G, AK5, CDC40, DDX42, SET, CD58, GBP5, RNASEK, ELOVL5, IFITM2, TBX21, PLEK, CAPN2, TMEM179B, CELF2, FUS, DOCK8, MED15, NCOA3, PURA, NUDT21, TMEM165, ATP5F1B, DNAH6, SLC60A2, CCAR1, DENND2D, RNF125, BCL9L, TNIK, CDKN2D, CD5, GPR155, HLA-DRB1, FNTA, ARID1B, RBM39, PHF14, STK17A, HOOK1, COX6A1, SLC16A7, CAMK1D, MAML2, RHOA, PSMF1, RBL2, ASXL1, PRDM5, STN1, MYDGF, YTHDC1, ITSN2, CCNH, OGA, S100A11, PANK2, CNOT6L, NDUFB9, SPG7, MGST3, JUNB, SLC39A10, CALR, IER2, TUFM, KMT5B, COX8A, KRIT1, KPNB1, GSK3B, TLE4, FAS, NUCB1, SEC22B, MPC1, PLSCR3, GSDMD, ALG10, REV1, MEF2A, ETS1, USP44, DCAF8, PRELID1, LIAT1, PSMB9, UNC45B, BBLN, DGKD, RBCK1, BACH2, SLC75A1, BST2, MED17, SMAP2, DCBLD2, MVP, NBPF26, ZBED3, RBM26, ATP6V0C, PTGDR, MARK3, GSTK1, MRPL14, ESCO1, NUP153, R3HDM2, SNRPC, LEF1, PUM2, ATXN2, NT5C, MSI2, MYCBP2, ZMYND11, AMZ2, ERP29, CCL4, THEMIS, WIPI2, HLA-DRB5, MRPL37, ARF5, JAKMIP1, APRT, TMEM41B, SRSF1, ZBP1, MRPS34, SFPQ, GLG1, MYO1F, YY1, UBXN7, CRLS1, C20orf204, UCP2, SMDT1, ZFAND4, MICU3, CREBZF, HSP90AA1, OGT, GLIPR2, INO80E, CALHM2, MTR, CBL, ANK3, SSR2, RSRP1, GZMA, STX17, CD9, CNOT4, ARL6IP5, CD300A, SAP18, EZR, NREP, PSMC5, CLIC1, GAPDH, CASP4, ARPC3, RAD23B, NSUN6, NCBP2AS2, FTSJ1, EDEM3, IL17RA, NDUFB4, HLA-DPB1, SRI, HPGD, PSAP, CMC1, JMJD1C, BCL11B, CCR7, HACD4, FERMT3, SRGN, OVCA2, RBM6, JAK1, NSD1, THOC2, RIPOR2, NAA16, ABO, AQR, SQSTM1, AVL9, DOK2, TRAPPC1, CD2, PAK1, TTN, PGAM1, ARIH1, ZNF609, EFHD2, PDE12, ZNF84, CSNK2B, CTCF, ZNF714, CNBP, MLXIP, SNX17, MED31, NDUFV2, PRDX6, NBEAL1, SACM1L, FBLN2, ARF1, RAP1B, UBE2I, KXD1, GZMB, PYCARD, ZNHIT1, PPA1, TSC22D4, MT1E, PHACTR2, PLAAT4, PTPRC, EMC4, PIM2, CHD1, WAS, CR2, BHLHE40, UTY, MTPN, ZSCAN18, NSG1, DIP2B, CTSB, HSPH1, CDC37, GCHFR, AUP1, AFF4, NT5E, AOAH, SLC38A2, LYAR, KANSL1, TBL1X, IFITM3, LENG8, MALT1, MZT2A, CACHD1, PRKACB, UBXN1, SLC3A2, ITGB2, PEX6, UBE2J2, WASHC1, DPP7, NR2F6, CCNL1, CLDND1, NSF, MYO1G, ZNF10, PTEN, UBB, MAP3K2, ITGB7, CACUL1, SCAF11, REX1BD, CRIP2, PCM1, VPS28, S100A6, FLT3LG, MAPK14, RC3H1, IGFBP3, TNKS2, KLRD1, DIP2A, LRRN1, TAGAP, EPC1, TNRC6B, KLF2, TRIM44, NPDC1, HNRNPD, CLMB, ABHD14B, MALSU1, SLC12A6, MYL12B, ATP6V0D1, SCAF8, POGZ, UBL3, TGFBR2, TMEM117, YIPF4, DEMA1, SLFN5, GPR171, C19orf53, ATM, PDK1, TRIM22, PSMD8, KDM6A, RNF144A, PSMB1, CHD3, PTPRK, HMGB2, SLC38A1, POP7, NPAT, MRPL43, GADD45B, DNAJB14, BAZ1B, ATP11B, POM121C, MAL, GPR183, PPP1R2, MT1F, ARHGDIA, S100A4, H1-4, COX5B, LGALS9, CAPG, EIF4H, CCL4L2, NIPAL3, LRRC58, DNAJC4, PARK7, UBE3A, ARMC10, ATP5F1D, GADD45GIP1, GMPR2, ADAM8, SYNE2, CD63, CAMK4, WDFY2, TCF25, SMARCC1, NUP133, CCR4, UFC1, NUP43, SNX3, REV3L, TBCC, CXCR4, TIA1, OXNAD1, ID2, UPP1, NOL7, DDOST, ZXDC, FIS1, TRAPPC12, RUFY1, ISG15, ANXA1, HLA-DPA1, AGL, SYNC, NDUFC2, PRPF8, SHISA5, HLA-DQA2, LTN1, CSRP1, PPP2R5E, CCNT1, MT1X, SPINK2, KPNA4, TMEM123, ALKBH7, VTI1B, SEC61B, AKAP9, KDM4B, MYLIP, FCMR, HLA-DQB1, GPI, RUNX1, EMD, UTS2, METAP1D, LBH, UHMK1, BRMS1, RNF113A, BET1L, PTP4A2, PSME2, DDX17, STK17B, PSMD4, TNFAIP3, PIGT, GALNT2, BCLAF1, SRSF9, NSA2, SLC30A6, ARID5B, CCL5, SH2D2A, ATP5F1C, SSH2, LAIR2, RNF167, SNRPN, CNST, COXFA4, CYB5R3, RTL8A, SPG11, ROBO1, KDM2A, CST7, PHYKPL, ZNF683, P4HB, DCXR, PSME1, TOMM70, SELENOK, ANKRD44, IL6ST, GUK1, CIB1, CELF1, TFPT, AHNAK, KLRG1, S1PR1, NFKBIA, TASOR2, TAPBP, TTC14, WDR36, ZNF101, SRSF11, FAM107B, GATA3, CYBC1, ASH1L, CISH, FMNL1, SOD1, CCND2, PUS7L, SPIN1, TBCK, PIK3R1, CERS6, CMPK1, CLEC2D, CD164, ALDOA, LDHA, COX7A2, RCC1, KCNQ5, S1PR5, TIGIT, MRPL34, HERPUD1, NR1D2, PRKCA, TEX264, DYNLRB1, ERN1, NBPF20, PSMA7, PXN, VPS13A, ANXA4, TAGLN2, TRMT13, MBNL1, HLA-F, ARHGEF10, PPP4R3A, RAN, GSPT1, SERINC5, ITPA, PPBP, HSF1, CXCR3, CHD2, RELA, ERBIN, SLC40A1, RPRM, CD69, ADRM1, S100B, ZMYM2, PPP2R2D, SLMAP, PNISR, BAG6, ARFGEF1, LRPAP1, CSTB, ADGRG1, G3BP1, VIM, DNAI7, PGLS, LONP2, SNRK, SULT1B1, NFATC2IP, TTC3, SMIM26, SCAND1, PCGF5, RNASET2, PFKP, WRNIP1, FOXP1, WSB1, EMP3, DNAJB1, LMO7, STOM, SF3B5, ARHGAP9, TNFRSF1B, ACTN1, TOB1, LGALS1, NKTR, RESF1, BSG, PSMB8, RGCC, CCDC141, MACO1, PCBP2, ZNF770, NOG, PHB2, PAG1, KLF6, COX5A, SPSB3, KHDRBS1, RHOT2, SELENOM, WDR33, PKM, CBR4, OTUB1, SNX27, ANXA2, SRRM2, TXNL4A, STIM2, ARHGEF9, GZMK, ZNF292, EDF1, MYBL1, KCNQ1, ZNF800, ACAP2, ACTR2, COMTD1, FAM162A, IGBP1, ARID1A, PSMB6, ATP6V0B, NUP58, CD96, CRIP1, LUC7L3, URM1, LAMTOR4, SCAI, RCAN3, SF3A2, SUPT4H1, FNBP1, GABARAP, SMIM20, ITGA6, PTGER2, SPEN, SENP7, MARCKSL1, ATRAID, NDUFB10, RBM8A, HNRNPU, PCNX4, LDOC1, NUCKS1, ANKRD12, MT1G, PPM1B, PNRC1, LOC102724023, ITGB1, CRLF3, PRR13, NBPF19, MTUS1, INPP4A, NKG7, TALDO1, S100A10, G6PD, DNAJB4, PDE7A, SYNGR2, CLK1, TMEM168, SLC36A4, MICOS13, RBBP6, EIF3G, RASSF3, UBXN4, SH3BGRL3, LRRN3, INTS6, CD99, MPI, AIP, NUDT2, ARRB2, TMEM131L, XPO1, ANXA5, LY6E, FCGR3A, APPL1, RASGRP1, TLK1, ARL6IP4, ZNHIT3, NDUFS3, KLRC3, KRTCAP2, IPCEF1, ICAM3, LCLAT1, ATP6V0E1, PYHIN1, CHIC1, MED14, SUN2, IFI27L2, WASHC4, CCDC88C, TAF7, TXN, WNK1, OXA1L, TIMP1, PDCD5, ACTR3, PDCD7, DHX36, MED1, DUSP1, NHERF1, AAK1, GNLY, ZBTB20, GTF2I, TNRC6C, KDELR1, UBN1, PTPRA, STK4, MEI1, IL10RA, SAMD3, GRAMD1A, JUN, SGF29, NHLRC3, ARID4B, HBB, SLC7A6, PPP1R3E, PIM1, ADAMTS6, PDIA3, NDUFA12, ATRX, VCPKMT, RAB1B, CX3CR1, ABLIM1, SF3B4, GRN, RNPC3, CTSA, HNRNPL, HIGD2A, PKN2, SETD5, TNFRSF14, SMARCA2, UBE2H, CHCHD2, SENP6, CUL5, PLAAT3, TMC6, SATB1, NRIP1, ZNF827, BIN2, PRRC2C, RIC1, SCAMP2, DUSP2, PPIB

Column: 13238_2020_762_MOESM2_ESM.xls-Supplementary_Table_7B-Unnamed_1
Caption: Supplementary material 2 (XLS 3266 kb)
Genes (890): CR1, UBE3A, CCL4, LDOC1, TRIM56, PNISR, UBASH3B, CD63, SETD5, PDE8A, PSMB9, CHD9, ZEB2, DDX42, ARID1A, ATP5PD, NDUFA6, FXYD7, IKZF1, ZNF302, SYT11, TTC14, TSTD1, DBI, ITCH, DYNLT1, CRIP2, PATL2, VPS28, KDM5D, IGFBP3, GLIPR1, DUSP23, WAS, RIF1, SOCS1, MTA2, PLAC8, CHST2, MED15, CNOT4, MBOAT1, PNRC1, MYBL1, TNFAIP3, MDH2, YTHDC1, CEBPD, ARHGAP9, CBLB, MTR, PLAAT4, NUP58, CCL3, YBX3, GCSAM, CCR10, POM121C, FGR, PPP1CA, SRSF5, CD82, ME1, CCR6, TCF25, KLF10, RC3H1, LAIR2, PRDX1, CHD4, RBM38, SENP6, P2RY14, BHLHE40, CR2, UBAC2, AGAP1, ZNF292, RALGPS2, GLUL, AQP3, ACP1, IKZF2, PTGER2, ELOVL4, PSME2, ITGB1, ERAP1, IKZF3, DENND4A, COX7A2, INO80E, UBTF, CD96, MYSM1, CEP350, OGA, MCL1, PGAM1, LRRC58, TC2N, NCR3, BRWD1, TCF7, ISG20, ANKRD17, PHACTR2, UTY, LBH, CCNH, GSDMD, PTPRCAP, HNRNPL, EIF4H, ADAM8, DCTN3, MRPL41, NEK7, RNF144A, MT2A, HNRNPH1, ADGRG1, TGFBR2, RASGRP1, NCF4, TERF2IP, MPG, MRPL51, RBCK1, HERPUD1, MVP, TENT5C, BBLN, ADAM10, SATB1, URM1, CXXC5, ANXA6, ACP5, HLA-DQA2, SYNRG, G3BP1, ZNF10, MACF1, IFITM2, RABAC1, HLA-DPA1, TXK, C1orf162, RHOG, NBPF10, GLIPR2, TMEM123, PSMD8, ZSCAN18, DPYD, SF3B6, NFATC2IP, ZNF141, SMARCC2, WIPI1, PCF11, RCBTB2, JAKMIP1, BUD31, CHD3, IL18RAP, DUSP2, IL4R, DOK2, NDUFA12, RAB33B, DDIT4, SERPINB6, CHI3L2, MYL12B, THUMPD1, PXN, TMEM219, B4GALT1, ELOB, HIGD1A, CASP4, CIB1, IL7R, PARK7, CAND1, VPS13A, MAML2, ZNF365, PDE12, CLINT1, KDM2A, EXOC4, RBBP6, SELENOK, KMT5B, SNRK, LST1, ANK1, SMDT1, MAPK8IP3, ZNF638, JUN, NHLRC3, PRR13, SPOCK2, CHST7, EPB41, HSP90AB1, MBNL1, FOS, TSPAN2, PSME4, ALDOA, PROK2, HMGB2, DEMA1, MT1X, SCAND1, TBCA, MRPL11, ATAD1, DNAJC19, DHX36, WDR43, DYNLRB1, ZFC3H1, NDUFAB1, RHBDD2, AAK1, ZBTB20, NDUFB10, LSP1, SOD1, FTSJ1, ERGIC2, BOD1L1, NELFE, COXFA4, JMJD1C, IFNGR1, RNF25, FLOT2, TMEM131L, ABCB1, SCNM1, LMNA, TUT4, YWHAH, FIS1, MSC, RBMS1, MGAT5, DENND4C, NT5E, TESC, S100A11, SLFN5, KHDRBS1, NUDT14, SRP19, TTC38, HBB, HBA1, SIPA1L1, LDHA, GPI, ZBTB7A, C16orf54, RNF167, GZMB, HLA-DRB1, CCR2, RARG, NUP43, WSB1, TRIQK, CD28, RIC1, NINJ2, GABARAP, TRAPPC1, GSTP1, PTTG1, BIN1, DGCR6L, KLRB1, HACD4, MYCBP2, CCR1, RESF1, KIR2DL3, TNIK, FAM32A, GET3, SIDT1, ZNHIT1, NFAT5, IL23R, CD99, RNF214, MAP1LC3B, CD2, KLRD1, NOG, RETREG1, SLC7A6, GRAMD1A, CHD1, CDK2AP2, TMEM165, R3HDM2, DUSP5, TIA1, HSP90AA1, TUBA4A, NAA10, BIRC6, DNLZ, ECH1, FUNDC2, HPGD, IRF1, CMC1, FAS, C12orf75, ANXA4, NOD2, SSR2, ARL6IP4, C1orf21, ARID1B, S100A9, MYO1G, TRIP11, BTG2, TTC19, CAMK2D, CD8B2, CBL, TNPO1, ERCC6L2, SHISAL2A, COLQ, UBXN4, COX6A1, USO1, DEFA3, LRRN3, UQCRC1, RCAN3, CNST, FBXL8, BRD2, SCRN1, COX5A, UPP1, RAN, HLA-DRA, CDC73, NBEAL1, MYD88, PSMB10, COX8A, NCR1, UBE2L6, UCP2, ARPC3, SETD2, RBM26, BLK, VIM, H2AZ1, SEC11C, EMC4, SNX9, RTKN2, CD58, AUP1, PTGDR2, FGFBP2, STK17A, PRDX5, NDUFB9, BAZ1B, SYTL2, SH3BGRL, NOSIP, C19orf53, PLAAT3, HBA2, CD79A, SAP18, KLRC3, CLIC1, S100B, KIR3DL2, SRRM2, XCL2, EBPL, CDC37, BIRC2, JAML, MED1, CMC2, PRPF38B, ARL6IP5, UTS2, ERP29, PAK2, PTPN13, ABHD14B, NSA2, RNPEPL1, CCT2, TIGIT, CRY1, BLVRA, ARHGDIA, NR1D2, MYLIP, MDM4, SETX, USP9Y, KLRC1, CHD2, GZMH, ADRM1, CX3CR1, NFKBIZ, LNPEP, DUSP1, MALSU1, SMIM12, APPBP2, TNFSF10, BCL11B, PET117, KTN1, JPT1, SELPLG, ZP1, FOSB, ABLIM1, GPR65, UBXN1, CD74, DPP4, PTRHD1, TTC3, SRP14, ZFP36, SF3A2, AURKAIP1, LENG8, CHCHD2, TMIGD2, CRLS1, RCC1, FSBP, S100A8, OVCA2, CHD7, IVNS1ABP, BSG, MON2, SMARCC1, SFPQ, ZNF581, KMT2C, GSTM1, LGALS9, CALR, NHERF1, TSPO, RAB9A, APPL1, ABT1, RPAP2, LSM7, HSD17B12, SRGN, SNRPC, PLP2, CD300A, STT3B, KAT6B, SDHB, THOC7, CPNE3, UPF2, LTB, RAC2, KLRG1, ZMAT1, HIBCH, PPP2R5C, AKAP17A, CENPV, ETS1, HLA-DRB5, COMMD4, SLC38A2, ZMYND8, DDX3Y, CAPG, SNX17, TPRG1, RAB18, PPP1R15A, ACTN1, GNG5, KMT2A, PSMA7, BRK1, OXA1L, RBM39, ZBP1, EDN3, PSMA2, AKAP9, TUBA1C, CAPN2, PHF3, NIPBL, UQCRFS1, TXN, ZFAND4, SRSF11, ITGA6, PLCB1, RNPC3, CST7, ZNF75A, NBPF20, TMEM41B, PTMS, GUK1, CD8A, PAG1, MRPL37, SNRPN, CLEC2B, ARAP2, LAT2, BAZ2B, CLIP4, ACAP2, PRRC2C, ERAP2, ANXA2, INPP4A, NAP1L1, APOBEC3G, TPI1, RNMT, ARIH1, CDK17, ITGB2, SGK1, DRC8, PIN1, FAR2, LUC7L3, TNFAIP8, TBC1D31, PCBP2, NEFL, XCL1, PSME1, KDM5A, DDX17, GNPTG, NEMF, CD160, ATP5F1E, SRSF2, RER1, POP4, MRPL54, NDUFS7, TBCK, AFF4, NDUFA13, LIME1, HIGD2A, CSNK2A1, SMARCA4, LTK, STK10, GSTK1, CCR8, PSMB6, SLC4A10, ELK3, LRPAP1, UBE2J2, CHLSN, P4HB, KIF9, HLA-DMA, PLCG1, ARF4, EIF3A, PSMB8, ESCO1, CCS, NKTR, LAMTOR4, SF3B4, MAP3K8, PRKD3, TMEM160, DNAJC15, EML4, HLA-DPB1, TNRC6B, NDUFS5, NSD1, PDE3B, RHOC, CERS6, RNASEK, NBPF19, PPP4R3B, PRMT2, MT1E, IFI27L2, CD164, WDR86, EIF3B, CD5, KLF12, IDH2, PHPT1, PUM2, SENP7, JAZF1, COX5B, IL18R1, SUB1, TBCB, TRMT13, DYNC1H1, HLA-DQB2, TAF15, BEST1, LILRB1, UBE2V1, KXD1, MYCBP, CALM3, RORC, RIPOR2, FNTA, SELENOW, FOXO3, UFD1, SUPT4H1, CLEC11A, DRG1, SLAMF1, TBX21, SPTAN1, MAP3K4, ZNF644, ADAM12, CHD6, NOC3L, DIP2A, FNBP4, FLNA, CSTB, COQ7, SIGIRR, GPATCH8, ZEB1, IL2RG, SLC35E3, ZNF652, PRSS23, PFDN1, ZFP36L1, CRIP1, TADA3, SPEN, RAB34, GPR171, SCAF11, CREB1, RORA, GAPDH, STX16, HIPK2, PCBP1, YBEY, S100A10, ZC3HAV1, KDM4C, VAMP2, CERK, CCL4L2, CCR4, CCND3, SDF4, HLA-DQB1, WDFY2, ODF2L, PI16, ATM, PAPOLA, PSMB1, SINHCAF, JAK1, NSF, LAMTOR1, TRADD, TASOR2, SIVA1, CFAP97, SCAMP2, MAP4K1, ICE2, RALY, SHISA5, RUNX1, LY6E, SCART1, KLF2, BRAF, BACH2, PHF20L1, POMP, TNFRSF14, ARID5B, OGT, NOL7, PRELID1, COTL1, RALGAPA1, ATP6V1F, PDIA3, HLA-G, NIN, MRPS24, SAMSN1, KCTD7, VCP, CMTM7, COMTD1, B3GNT8, ZBTB16, CYSTM1, EBP, PPDPF, TAGLN2, GATA3, NDUFC2, NCBP2AS2, AGPAT2, KDSR, MCUB, STING1, CCNL1, POGZ, RUNX2, PCM1, ANKRD44, SELENOM, REL, TLE4, UTRN, CD40LG, ARRB2, OPTN, NUCKS1, ANP32E, MTG1, PCBD1, MYC, NRIP1, ARL14EP, CES1, CELF2, EPC1, MRPS34, ARMC10, EPHA4, GZMK, RASGRF2, ZRANB2, CXCR6, LYZ, MAF, RSRP1, TNFRSF25, KLRC2, RBL2, LTN1, SLC75A1, SMG1, MYOM2, HLA-DQA1, CREBZF, SESN1, ATRX, RALGAPA2, PECAM1, SYNGR2, BIN2, LPAR6, KIF5C, MRPS12, EDEM3, LMAN2, IFITM3, RFXAP, REV3L, CAMK4, TNKS2, ARGLU1, PSMC1, AOAH, C11orf98, SPG7, N4BP2L2, CDK13, LITAF, VHL, ITSN2, SET, MGST3, SAP30BP, PHF14, TMEM106B, GPRIN3, RAC1, IL10RA, EIF3G, CCL3L1, LARS1, ASH1L, PDLIM1, SRSF1, CD248, CD8B, CSNK2B, PDCD5, KLRF1, RAB5C, TNFRSF4, TMED4, CLU, RILPL2, HNRNPU, TSPYL1, EHMT1, FCGR2B, SACM1L, ISCU, FCRL6, FAM107B, SMCHD1, BPTF, HELZ, FCGR3A, TEX264, SMIM29, TNFRSF10A, ATF7IP2, AGL, SSNA1, MGA, COL5A3, ABI3, IPCEF1, UBN1, PDE7A, ITGB7, TAF7, ARF6, RNF7, LGALS1, COPE, UBE2I, GTF3C6, UHMK1, TNRC6C, SOX4

Column: 13238_2020_762_MOESM2_ESM.xls-Supplementary_Table_7C-Unnamed_1
Caption: Supplementary material 2 (XLS 3266 kb)
Genes (547): SET, CCL3, KIR2DL1, STK4, SMCHD1, ISG15, KLF6, MRPL10, NBEAL1, PLAAT4, ARHGEF1, JMJD1C, SYAP1, PPME1, PCSK7, KRIT1, ADRM1, NFATC2, ZNF426, FTH1, PCBP1, JUNB, ARGLU1, INPP4A, BPTF, SETD5, RAB29, CX3CR1, GZMB, KIF9, ZFY, EFR3A, TKTL1, TGFBR1, HNRNPR, PNN, TBCA, CHURC1, SNX18, DENND2D, NKTR, MBNL1, GPI, HLA-DPB1, HBB, PRKX, NDUFB10, HLA-DQB2, HLA-G, TRIP12, ADD3, NUP58, PLAC8, SEPTIN7, AFF4, TNRC6C, PTMS, RHOB, UBXN4, SPEN, LARS1, FNBP4, RELA, GLRX, NSF, CRIP1, PDXP, THOC2, WNK1, SLC1A7, RIPOR2, MFSD8, NBPF10, MRPL37, TRNT1, PLAAT3, JAK1, TRAF3IP3, UBXN1, RNF187, COX5A, MRPL54, HIGD2A, ICAM3, UQCR10, MACF1, UQCRB, KIN, GPSM3, HERC2, LGALS1, MAN2A1, DENND6A, SH2D3C, SLC39A10, MT1G, SYTL3, SRSF1, XRN2, BTBD7, ARPC5, PRKCB, ESCO1, GZMK, SLC20A1, CEP78, PYHIN1, ZRANB2, EIF3G, ARID1B, EIF1AY, VIM, ZNF593, KHDC4, SSR2, FNDC3A, LDHA, MPHOSPH8, SELPLG, CD101, LENG8, NAP1L1, GZMH, MYLIP, COPB1, HLA-DRA, LYN, TRMT13, BZW1, STAT1, ID2, ITGB1, TRIM56, S100A8, ATRX, SOD1, PMS1, LBH, SLC38A2, NRDC, SF3B1, ZBTB20, STN1, OGT, PPP1CB, NDUFB9, CREBZF, CD226, DDX17, HLA-DPA1, MTA2, ISG20, ZMAT1, LAIR2, EPC1, CD5, KIR3DL1, RELCH, CD55, PDCD6IP, AKT3, CD6, TMOD3, GRB2, KDM5A, C1orf162, NOL7, ATP5F1D, ZBTB7A, UBQLN2, DPYD, MDM4, JAML, EIF3F, RUNX1, BCL11B, TUBA4A, TMEM165, SMDT1, OSTM1, ANKRD36C, MGA, YIPF4, WASHC4, NRIP1, DIP2A, LAMP1, SPON2, MID1IP1, RASSF1, XRN1, VPS4B, PCM1, HERPUD1, NUCKS1, EEF1G, SELL, C19orf53, GIMAP6, ZNF638, AURKAIP1, PTPRCAP, TMEM219, FNDC3B, PSMB8, TMEM179B, ARRB2, CD8B2, MT1E, PPP1R2, SERPINB6, CCL4, S100A9, DIDO1, CTBP2, UHRF2, CYTIP, YTHDC1, WAS, PPM1L, CASP4, GPR174, GOLGA8B, ATP5PD, KRAS, ZNF683, SEC61B, KDM2A, HP1BP3, HLA-DMA, SNX14, UHMK1, AGO3, P4HB, UBE2L6, REV1, SUB1, TTC14, TCF7, ANKRD44, NPEPPS, OGA, ATM, KLRC1, SETX, UBE2V1, DGCR6L, FNTA, ZNF292, CHORDC1, ARID2, DNAJA2, ZFAND2A, IDH1, DUSP2, XIAP, ATP5F1B, ZEB2, RBM25, KPNB1, LYAR, TMED4, DEFA3, SMG6, G3BP1, S100A11, SIDT1, ACTR2, LAG3, DOK2, FOXN2, SH3BP5, DDX3Y, IFNG, DEMA1, HLA-DRB1, MYCBP2, SRSF2, LAX1, PLAAT2, SLC60A2, BCL9L, ARHGEF9, RBM39, GPBP1, TRIM52, PXN, TAX1BP1, BBLN, ACAP2, SDF4, DHX36, VAMP1, MTSS1, KXD1, MON2, NME2, CYB5B, TBC1D22A, EPM2AIP1, HLA-DQA1, EIF3H, ERGIC2, RSRP1, CELF2, USP9Y, EML4, PFDN6, MAPRE2, NBPF14, MCOLN2, STARD3NL, DOCK8, SOCS1, TLE4, UTY, PPDPF, RNPC3, PTBP3, BLOC1S6, SAP18, PPP2R5E, SMG1, CHD2, CEP350, SLFN5, EDEM3, THAP6, KMT2C, STK10, PRMT2, CD164, KDM5D, PRPF38B, CLU, TRAPPC6B, PCBP2, HBA1, LUC7L3, CD3G, BRWD1, PPP1R15A, SMIM30, HLA-DRB5, N4BP2L2, DGKD, IFI16, ZNHIT1, MYOM2, CHD1, CXXC5, ACTR3, MTR, COX6A1, PCF11, FRYL, PSMC1, COX4I1, CHD3, STX7, NHLRC2, RIC1, APOBEC3H, INPP5D, CNST, ROCK1, JUND, ANKRD17, MZT2B, PALLD, NEMF, SUPT20H, PSMC5, TAF15, MAP3K8, PLP2, HBA2, UBE3A, SELENOK, PCGF5, CXCR4, ARHGAP30, RAF1, POLR1D, ARF4, PARP15, KMT2A, FUBP1, SLC46A3, LYZ, VPS13C, PNISR, CDC42, IKZF2, MAP4K5, KLF2, TCF12, SDHB, DNAJB14, SF3B4, SH2D2A, NABP1, EEF1B2, RNF213, AP3B1, CCNH, KLRB1, NIPBL, PLEK, TERF2IP, ITGAX, TSPO, UCP2, PIGT, TOB1, FOSL2, PLIN2, PPP3CC, EIF3A, CEACAM21, CSRP1, S100A10, NPDC1, ASTE1, SCAF11, DYNLL1, ITSN2, RGS10, TNIK, WSB1, NCR3, LBR, PAK2, TENT5C, ALKBH7, NFAT5, SLC4A7, ZNF302, SPG7, SON, GUK1, REL, GYPC, NBPF19, CD74, CASP8, SUZ12, ATF7IP, PHIP, PCNX4, NCBP2AS2, HSPH1, TCF25, NTN4, PER1, ATAD1, SRSF11, TIA1, CD46, NDUFA12, AQR, MYO15B, PRRC2C, ABHD14B, PTPN6, LPIN2, COP1, SUCO, CCNL1, ACTA2, CNOT4, ZFC3H1, IFITM3, GSE1, HNRNPH1, LONP2, JUN, SRP14, ERP29, SHISA5, GSTM4, ODF2L, HNRNPU, ITGAL, ZNF644, SAMD9, PLEKHF1, ARAP2, TPI1, ZFP36, CMC1, CYSTM1, CREB1, NSA2, PSME1, EDF1, CLEC2D, FUS, DDIT4, VPS35, ZFP14, ASH1L, HNRNPD, UTRN, FLT3LG, PTPRE, ATP2B4, ALOX5AP, RBM38, LNPEP, VPS13A, RAB33B, CD7, XCL1, TAF7, CSNK2B, HLA-DQA2, SNAP23, PRKACB, TYROBP, NDUFV2, DENND1B, ABT1, ARHGAP15, DNAJB1, FXYD5, DUSP1, IFITM2, SSR4, SYNE2, SLCO4C1, CCR7, LPP, TTC16, CHI3L2, TUBA1A, TNRC6B, TUBA1C, TTN, CUL5, TTC19, HLA-DQB1, VIPR2, PHF14, ZFP36L2, RNF146, KTN1
